Paper: PMC4951229
Source: Rummagene, which extracts columns of genes from supplementary tables. Genes are given as human symbols even where the study used another organism, and not in the table's order.

Column: oncotarget-07-17508.nxml--Gene_symbol
Caption: of Primer 5 software and synthesized at Takara (Dalian, China), as shown in Table **2**  Sequence of primers used in qRT-PCRGRP78ReverseGRP94Eif2aATF4IRE1XBP1ATF6β-actin
Genes (6): ATF4 HSP90B1 ERN1 XBP1 HSPA5 ATF6
